Paper: PMC11805910
Gene lists read by software from the paper's tables and supplementary files (Rummagene). Names were converted to human gene symbols, whatever the organism studied; row order is not kept.

Column: 41467_2025_56567_MOESM3_ESM.xlsx-Supplementary_Data4-Unnamed_1
Genes (19): TPM2, GNE, PYGM, NOTCH2NLC, SCN4A, DUX4, MYH7, POMGNT2, PABPN1, NEB, COL6A1, ACTA1, FKTN, SYNE1, MTM1, DYSF, LRP12, VCP, CAPN3
